Paper: PMC2792751
Gene lists read by software from the paper's tables and supplementary files (Rummagene). Names were converted to human gene symbols, whatever the organism studied; row order is not kept.

Column: v1.xml-Table_1-Transcription_factor
Genes (7): BCL6 IRF8 MTA3 PAX5 POU2AF1 PRDM1 XBP1
